Paper: PMC7028110
Gene lists read by software from the paper's tables and supplementary files (Rummagene). Names were converted to human gene symbols, whatever the organism studied; row order is not kept.

Column: JCP-235-4865-s002.xlsx-table_1-Supplemental_table_1
Caption: Supporting information  Click here for additional data file
Genes (7): KLF10, TGFB1, SMAD7, BMP4, POSTN, GAPDH, JUNB

Column: JCP-235-4865-s002.xlsx-table_2-Unnamed_2
Caption: Supporting information  Click here for additional data file
Genes (33): NUAK1, PLAU, UNC5B, IER3, KLF10, HBEGF, ANGPTL4, TNS1, BHLHE40, LFNG, APCDD1L, IL11, PTPRE, FOSB, CSRNP1, SLC46A3, ZSWIM4, TXNIP, GADD45B, LMCD1, TRIB1, ATOH8, HES1, EDN1, SMAD7, ADAM19, PRICKLE2, NOX4, ID1, RARA, NPTX1, JUNB, PMEPA1

Column: JCP-235-4865-s002.xlsx-table_3-Unnamed_2
Caption: Supporting information  Click here for additional data file
Genes (57): PMEPA1, CTHRC1, BHLHE40, POSTN, PPARG, CD248, PID1, BIN1, BMP4, HSPA5, COL16A1, CSRNP1, FBXO32, CNKSR3, SMAD3, SLC29A1, NPTX1, NOX4, DUSP5, ALOX5AP, SHROOM2, ITGA11, CDH2, EPHB2, EDN1, HERPUD1, ADAM19, SMAD7, PCDH10, NUAK1, ANGPTL4, SLC46A3, CYTH1, IGFBP3, GALNT16, KRT7, TMEM132D, FHOD3, SERPINE2, SPOCK1, PODXL, F2RL1, KCNG1, DLC1, TGM2, PAMR1, DDIT3, PTPRE, APCDD1L, DDIT4, PRICKLE2, TGFBI, ARID1A, PDPN, FBLN5, DACT1, FAP

Column: JCP-235-4865-s002.xlsx-table_4-Unnamed_4
Caption: Supporting information  Click here for additional data file
Genes (17): TXNIP, UNC5B, GADD45B, IL11, JUNB, NOX4, EDN1, HES1, BHLHE40, SMAD7, FOSB, RARA, TNS1, PLAU, PTPRE, ID1, HBEGF

Column: JCP-235-4865-s002.xlsx-table_5-Unnamed_4
Caption: Supporting information  Click here for additional data file
Genes (25): BHLHE40, DUSP5, BMP4, ARID1A, PPARG, HSPA5, EPHB2, SERPINE2, IGFBP3, CNKSR3, PODXL, NOX4, DDIT3, CDH2, ITGA11, DDIT4, CTHRC1, ALOX5AP, TGM2, FAP, F2RL1, EDN1, HERPUD1, SMAD3, DLC1

Column: JCP-235-4865-s002.xlsx-table_9-Unnamed_4; JCP-235-4865-s002.xlsx-table_10-Unnamed_4
Caption: Supporting information  Click here for additional data file
Genes (13): ARID1A, SMAD7, BMP4, DDIT3, PPARG, EDN1, COL16A1, NOX4, IGFBP3, SMAD3, HSPA5, PMEPA1, DDIT4
